Gene lists read by software from the paper's tables and supplementary files (Rummagene). Names were converted to human gene symbols, whatever the organism studied; row order is not kept.

Genes (14): KIR2DS3, KIR3DL3, KIR2DS4, KIR2DL2, KIR2DL3, KIR2DS2, KIR2DL1, KIR3DL1, KIR3DL2, KIR2DL4, KIR2DS1, TEAD1, KIR3DS1, KIR2DS5
Column: srep36632.nxml--Genes
Caption: distribution of KIR gene frequencies and AA and BX genotype frequencies are shown in **Table 2**  Distribution of KIR genes and KIR genotypes in patients with and without ocular toxoplasmosis and its primary or recurrent manifestationsN (%)KIR2DL1KIR2DL2KIR2DL3KIR2DL4KIR2DL5KIR2DP1KIR2DS1KIR2DS2KIR2DS3KIR2DS4KIR2DS5KIR3DL1KIR3DL2KIR3DL3KIR3DP1KIR3DS1GenotypesAABX

Paper: PMC5101474
